Gene lists read by software from the paper's tables and supplementary files (Rummagene). Names were converted to human gene symbols, whatever the organism studied; row order is not kept.

Genes (16): CD151 CD63 CD81 CD82 CD9 TSPAN1 TSPAN12 TSPAN15 TSPAN31 TSPAN4 TSPAN5 TSPAN6 TSPAN7 TSPAN8 TSPAN9 UPK1A
Column: mmr-30-05-13324.nxml-Table_I-Tetraspanins

Genes (15): CD151 CD63 CD81 CD82 CD9 TSPAN1 TSPAN12 TSPAN15 TSPAN31 TSPAN5 TSPAN6 TSPAN7 TSPAN8 TSPAN9 UPK1A
Column: mmr-30-05-13324.nxml-Table_II-Tetraspanins

Paper: PMC11411235
